Paper: PMC10314519
Source: Rummagene, which extracts columns of genes from supplementary tables. Genes are given as human symbols even where the study used another organism, and not in the table's order.

Column: 12943_2023_1811_MOESM16_ESM.xlsx-Significant_genes-Mean_responder
Caption: Moreover, considering that SOX**2**  Additional file 16
Genes (50): APC2, AXIN2, CAMK2D, CAMK2G, CCND2, CSNK1E, CSNK2B, CTNNB1, CTNNBIP1, CUL1, DAAM1, DAAM2, DVL2, FBXW11, FRAT2, FZD5, FZD6, LRP5, LRP6, MAPK10, MMP7, MYC, NFATC2, NLK, PLCB3, PLCB4, PPP2R5A, PPP2R5B, PPP2R5C, PPP2R5D, PPP2R5E, PPP3CA, PPP3CC, PRICKLE2, PRKACB, PRKCA, PSEN1, RAC1, RHOA, SENP2, SFRP4, TBL1XR1, VANGL1, WNT10A, WNT11, WNT3A, WNT4, WNT7A, WNT7B, WNT9A
